Gene lists read by software from the paper's tables and supplementary files (Rummagene). Names were converted to human gene symbols, whatever the organism studied; row order is not kept.

Genes (17): BAX BID CA4 CD34 COL12A1 COL4A1 COMP CRK CTNNB1 ETHE1 FLNB LAMA5 TG THBS1 THBS2 TNXB VCAN
Column: ott-17-905.nxml-Table_4-Gene_names

Paper: PMC11542476
